Gene lists read by software from the paper's tables and supplementary files (Rummagene). Names were converted to human gene symbols, whatever the organism studied; row order is not kept.

Genes (73): CCL20, SERPINB5, TGFB1, NTF3, TNS1, SPARC, LAMB3, CD109, SNAI2, FSTL3, TPM2, EPHB4, BMP7, IL1R2, AQP3, ITGB4, DLL1, JAG2, FSTL1, SCHIP1, NGFR, PDGFC, SPRY1, BARX2, TUBB6, TRIM29, DKK3, TGFBR1, COL17A1, PTCH2, MARCKS, HLF, LAMA3, SFRP1, MARCKSL1, KRT17, LTBP4, ASCL2, TBX2, ACTG2, PPP2R2C, JUN, TFAP2E, WNT5B, IL1RN, TNC, ICAM1, MSN, LMO1, ITGA6, KRT5, UNC5B, ETV4, GFRA1, WNT9A, TGFBI, FBN2, PTN, CLDN1, DLK2, FBLN1, ANLN, SOCS3, WNT3A, COL18A1, NOTCH1, KRT14, TP63, BNC1, MYC, EGFR, DLC1, FSCN1
Column: EMBJ-38-e100300-s004.xlsx-GSEA_basal_cell-Unnamed_2
Caption: cell type‐specific signatures were limited to basal, club, and ciliated cells (Appendix Fig S2C, **Table EV3**)  Table EV3  Click here for additional data file

Genes (51): GNA14, GSTO1, EMP1, ELAPOR1, RPL41, PIR, KRT15, CHAD, ACSL1, FRAT2, CCND1, UPK1A, TF, RCN1, SCGB1A1, NUPR1, MTUS1, ALKBH1, RASSF9, CLDN10, IYD, CD24, KDR, OSGIN1, TACSTD2, ITM2A, NRARP, BCL6, DEPP1, VAMP5, LYPD2, GSTA3, FAM13A, CYP2F1, CCND2, GMNN, CISD1, DCXR, CD200, SNX31, SCGB3A2, UPK3A, COL23A1, LRRC26, CP, MBOAT1, C17orf58, HP, ALDH1A1, UBR4, FMO1
Column: EMBJ-38-e100300-s004.xlsx-GSEA_club_cell-Unnamed_2
Caption: cell type‐specific signatures were limited to basal, club, and ciliated cells (Appendix Fig S2C, **Table EV3**)  Table EV3  Click here for additional data file

Genes (74): BBS4, KIF3A, DYNLRB2, IFT81, MKS1, DNAI1, BBS10, DNAH5, SMO, IFT74, PPP1CC, TEKT3, DNAI3, SSNA1, TTC8, PKD2, AK5, IFT122, IFT52, CCDC63, HYDIN, IFT140, DNALI1, DNAH9, DRC4, IFT172, IFT20, LRRCC1, KIFAP3, CROCC, CYS1, RSPH3, CETN3, RSPH4A, BBS5, DNAL1, BBS9, DNAI2, OFD1, SPAG6, RIBC1, HSPA1A, IFT57, IFT80, PKD1, BBS2, DYNLT2B, ACTG1, GLI2, TMEM67, HTR1B, BBS7, DYNC2H1, TEKT2, DNAH7, PPP2R1A, HTR2C, EFHC1, DYNLL2, PDGFRA, ARL6, BBS1, TUBB4B, IFT88, CCDC146, TUBA1A, TUBG1, KIF3B, DNAI4, TUBE1, CCDC28B, MKKS, CALM3, PKHD1
Column: EMBJ-38-e100300-s004.xlsx-GSEA_cilia-Unnamed_2; EMBJ-38-e100300-s004.xlsx-GSEA_SAE-Unnamed_2
Caption: cell type‐specific signatures were limited to basal, club, and ciliated cells (Appendix Fig S2C, **Table EV3**)  Table EV3  Click here for additional data file

Genes (180): ZNF385B, LRRN4, DNAH10, SEC14L4, SFTPA2, CEACAM6, INMT, FBN3, CYP2F1, DLEC1, PLA2G3, CFAP74, RS1, ULBP1, TMEM100, RASGRF1, STAC, NKD2, ABCA3, SCGB3A1, SMAD6, EMP2, CLIC5, AGTR2, FCN3, VIPR1, CAPN13, ALOX15, AGBL1, OLR1, CSF2, COL6A5, ALPL, ST6GALNAC5, SEC14L3, VWA3A, CCL18, ACE, CYP4Z1, ANKRD29, SLC11A1, ADCY8, DCC, DPPA5, VEPH1, HAS3, CACNA2D2, CLDN18, EFCC1, SDR16C5, RAMP3, C4BPA, ANOS1, NOTCH4, MCEMP1, SHROOM4, ACOXL, NTM, DKK2, CHIT1, TSPAN32, PCSK9, SYNDIG1L, CAV1, CXCL17, LGI3, CPAMD8, MSLN, CCDC190, SEC14L6, AK1, ATP13A4, HLA-DRB5, SLC6A4, UPK3B, GGTLC1, SOSTDC1, SFTPA1, CRTAC1, FOXA2, TBX4, C1orf116, MSR1, KHDC3L, GDF10, FFAR4, SLC46A2, AGRP, IRX5, TPSD1, H3C1, SFTA2, CALCRL, OSCAR, MS4A15, SERTM1, SCN1A, PTPRQ, ST8SIA6, CHIA, LRRK2, CACNG4, RTKN2, SYT15, LRCOL1, CAV2, BPIFA1, LIMCH1, LAMP3, DTHD1, SLCO1A2, SLC22A31, ROS1, FGFR4, DCSTAMP, ADGRF5, KCNS3, SCGB3A2, TBX2, TMEM125, SUSD2, ESYT3, FREM3, C16orf89, KHDC1L, MROH9, DNAH12, GRAMD2A, NKX2-1, DNAH5, CASS4, PCDHA12, VEGFD, KIR2DL1, FOLR1, AGER, NCKAP5, HHIP, PEBP4, GPRC5A, GPRIN2, NDNF, SPOCK2, COL4A3, ICAM4, SLC6A14, TOGARAM2, SCTR, TREM1, SFTPB, HTR3C, KHDRBS2, COL6A6, TBX5, CYP4B1, S100A3, KLRG2, PRX, NINJ2, SCGB1A1, CLEC14A, MATN3, SLC39A8, FMO2, RSPO4, IRX2, SLC34A2, IRX3, OVCH1, SFTPD, NPNT, TSPAN19, GPIHBP1, AQP4, ITGB6, MARCO, NAPSA, SFTPC, ADAMTS8, WIF1
Column: EMBJ-38-e100300-s004.xlsx-GSEA_LUNG-Unnamed_2
Caption: cell type‐specific signatures were limited to basal, club, and ciliated cells (Appendix Fig S2C, **Table EV3**)  Table EV3  Click here for additional data file

Genes (22): MUCL1, TFF3, RAB27A, MUC19, MUC8, MUC4, PARM1, ADGRE2, MUC16, MUC12, MUC6, MUC7, MUC20, MUC1, MUC5B, MUC15, MUC5AC, TFF1, GCNT3, AGR2, MUC2, MUC13
Column: EMBJ-38-e100300-s004.xlsx-GSEA_secretory_cell-Unnamed_2
Caption: cell type‐specific signatures were limited to basal, club, and ciliated cells (Appendix Fig S2C, **Table EV3**)  Table EV3  Click here for additional data file

Genes (36): AGRN, SCNN1G, RTKN2, PDPN, DPYSL2, LGALS3, CRYAB, GRAMD2A, LMO7, MYH9, PALM2AKAP2, TIMP3, TINAGL1, AGER, SEMA3A, S100A6, VEGFA, SAMHD1, CAV1, AHNAK, FBLN5, EMP2, PMP22, S100A14, QKI, AQP5, AKAP5, MSN, TSPAN8, CLIC5, COL4A3, CAVIN2, CLIC3, HOPX, LIMCH1, CAVIN1
Column: EMBJ-38-e100300-s004.xlsx-GSEA_AT1-Unnamed_2
Caption: cell type‐specific signatures were limited to basal, club, and ciliated cells (Appendix Fig S2C, **Table EV3**)  Table EV3  Click here for additional data file

Genes (35): LAMP3, SFTPA1, S100G, EGFL6, LCN2, FABP12, DLK1, RMDN2, SOAT1, SCD, PRPS2, IL33, SFTPC, CA8, LGI3, C5, CHI3L1, ETV5, LYZ, CAT, FABP5, SFTPB, MLC1, LPCAT1, GLRX, FASN, RGS10, RAB27A, SLC34A2, RAB27B, BEX1, MID1IP1, CD36, CHSY1, ACSS3
Column: EMBJ-38-e100300-s004.xlsx-GSEA_AT2-Unnamed_2
Caption: cell type‐specific signatures were limited to basal, club, and ciliated cells (Appendix Fig S2C, **Table EV3**)  Table EV3  Click here for additional data file

Genes (56): ADM2, ADA2, MIF, MYDGF, JAG1, TXLNA, CMTM3, UCN2, SEMA3C, LTBP3, TYMP, NRTN, SEMA7A, PDGFB, TOR2A, GPI, CAT, PGF, IL18, IL36RN, SAA2, MDK, SAA1, SEMA3F, PLAU, ARTN, BMP4, C3, NMB, NAMPT, CXCL6, PTN, NRG1, TNC, ADM, CXCL1, RABEP1, HDGF, PDGFA, AIMP1, BMP1, JAG2, S100A6, BOK, EPO, HBEGF, IL1RN, CMTM7, LIF, SECTM1, GNRH1, BMP7, CX3CL1, LTBP4, CKLF, IL17D
Column: EMBJ-38-e100300-s005.xlsx-cytokines-Table_4_Transcriptome_analysis_of_mock_vs_RSV_infected_AOs
Caption: enrichment of migratory as well as of antiviral response genes (Fig 4G and H, **Table EV4**)  Table EV4  Click here for additional data file

Genes (19): BRCA1, IFITM1, MICB, IFI6, IFI35, OAS2, OAS1, IRF7, IFI30, IDO1, RSAD2, TRAFD1, MX1, ISG20, STAT1, SECTM1, OASL, ISG15, PLAAT4
Column: EMBJ-38-e100300-s005.xlsx-UROSEVIC_RESPONSE_TO_IMIQUIMOD-Unnamed_1
Caption: enrichment of migratory as well as of antiviral response genes (Fig 4G and H, **Table EV4**)  Table EV4  Click here for additional data file

Genes (47): SOCS3, OAS3, IP6K2, IFNAR2, JAK1, IFIT3, IFITM2, ISG15, RNASEL, IFNAR1, PTPN1, PSMB8, IRF7, HLA-C, IRF5, IRF9, OAS2, TYK2, IFITM1, IFIT2, IRF1, SOCS1, IFI6, IFI35, OAS1, IRF3, IFIT1, STAT2, ISG20, OASL, IFI27, HLA-F, HLA-G, EGR1, STAT1, PTPN6, IRF6, MX1, XAF1, MX2, IRF2, HLA-B, HLA-A, IFITM3, USP18, GBP2, ADAR
Column: EMBJ-38-e100300-s005.xlsx-REACTOME_INTERFERON_ALPHA_BETA-Unnamed_1
Caption: enrichment of migratory as well as of antiviral response genes (Fig 4G and H, **Table EV4**)  Table EV4  Click here for additional data file

Genes (76): EIF2AK4, APOBEC3F, APOBEC3G, ZC3H12A, SLPI, STAT1, LTF, TRIM6, FCN3, TRIM21, HMGA2, TRIM14, PARP10, CCNK, OASL, ZC3HAV1, FAM111A, APOBEC3C, MX1, TRIM11, TRIM13, JUN, IFI16, MAVS, INPP5K, ZNF639, PLSCR1, REST, ILF3, VAPB, PML, TRIM31, TRIM32, TRIM27, OAS1, GSN, IFITM3, TNIP1, TARDBP, PRKN, APOBEC3A, RNASEL, APOBEC3H, BST2, ADAR, FBLN1, TRIM28, SNX3, SP100, CCL5, TRIM35, IFITM2, SHFL, TRIM62, ISG15, RSAD2, HDAC1, VAPA, TRIM8, MRE11, ISG20, TFAP4, IFIT1, TRIM26, MID2, OAS3, POU2F3, CHMP3, IFITM1, APOBEC3D, EIF2AK2, SRPK1, TRIM5, PROX1, SRPK2, TRIM25
Column: EMBJ-38-e100300-s005.xlsx-GO_NEGATIVE_REGULATION_OF_VIRAL-Unnamed_1
Caption: enrichment of migratory as well as of antiviral response genes (Fig 4G and H, **Table EV4**)  Table EV4  Click here for additional data file

Genes (59): PKN1, EPHB4, KIT, S100P, PRKX, PPARD, PTK2, ROBO1, STARD13, NRP1, SCARB1, TGFBR1, RHOA, GPX1, STAT1, MYH9, ARSB, PTP4A3, ID1, APOA1, LOXL2, FERMT1, ITGB1, RAB13, PIK3CA, CYP1B1, PTEN, EPB41L5, GIPC1, GRHL2, ITGB2, PTPN11, VEGFA, PLXND1, WDPCP, EGR3, SRF, ACTA2, S100A2, EMP2, PLEKHG5, TNFSF12, PKN2, EFNB2, LTB4R2, GPLD1, KDR, CALCA, AMOT, NR4A1, KRT16, PTK2B, NANOS1, ANLN, CORO1B, PKN3, HMGB1, FAT2, PAXIP1
Column: EMBJ-38-e100300-s005.xlsx-GO_TISSUE_MIGRATION-Unnamed_1
Caption: enrichment of migratory as well as of antiviral response genes (Fig 4G and H, **Table EV4**)  Table EV4  Click here for additional data file

Paper: PMC6376275
